Source: Rummagene, which extracts columns of genes from supplementary tables. Genes are given as human symbols even where the study used another organism, and not in the table's order.

Genes (262): AATF, ABCA2, ABCG1, ABCG5, ACADM, ACSL1, ADGRL3, AFMID, AGAP2, AIFM1, AJUBA, AMIGO2, ANO8, ANXA5, ARL2BP, ASXL3, ATAD5, ATP6V0E2, ATP6V1G1, ATP8B4, ATXN10, BLM, BNIP3L, BRMS1, C17orf78, C1QL4, C1QTNF3, CAPN1, CAPRIN2, CC2D1A, CC2D1B, CCDC3, CCDC6, CCL5, CCNF, CCT3, CD180, CDC25A, CELSR1, CENPL, CERK, CFAP53, CHFR, CLIC6, COL6A3, COPS3, COQ10A, CRB2, CRTC2, CRTC3, CSAG1, CSNK1G1, CX3CR1, DBP, DCDC2, DDHD1, DGCR6, DKC1, DNAAF2, DNAH2, DNAJC2, DPY19L4, DSC2, DUSP18, ECM1, ENOX2, ENPP7, EPB41L4B, EPOR, ERI1, FAM194C, FAM222B, FBXO27, FKBP15, GALNTL5, GC, GFAP, GIT1, GJC1, GLI2, GNG2, GNL1, GPX5, GRIP1, H2AC14, H2AC6, H2BC11, H2BC13, H3C1, H3C12, H4C1, H4C13, H4C2, H4C5, HMGA1, HMGCS1, HNRNPA1, HNRNPH3, HPRT1, HYCC2, IDH2, IGFBP7, IL17RC, IMPA1, INTS7, INTS8, ISYNA1, KCNJ4, KIF20A, KLHL15, KLHL20, KREMEN1, KRT15, KRT28, KRT4, KRT78, LARGE1, LCN9, LHX1, LPGAT1, LRRC4, LY6G5B, MAGEA12, MARK2, MINAR1, MIP, MIPOL1, MLN, MPP1, MRPL52, MRPS11, MRRF, MSS51, MX1, MYL3, MYO5C, NBR1, NDUFB3, NFE2L1, NKAPL, NKIRAS1, NME5, NOM1, NOP9, NOSIP, NPAP1, NPEPPS, NPRL3, NR1H2, NRXN1, NSUN6, NUDT19, NXPE3, OASL, OR2B6, ORC1, OSBP2, OXTR, PAIP1, PAK1, PAPOLA, PAQR4, PBXIP1, PCGF1, PGAP6, PIR, PLEKHB1, PLPP2, PLPP7, PNPLA5, POLA1, POLD1, POLR2D, POLR3K, PRAME, PRDM14, PROSER1, PRRT3, PRSS33, PTCD1, PTGES, PVALB, RARB, RASD2, RASGRP2, RASL10A, RC3H2, RFX7, RHCG, RIOK1, RNASE8, RNF152, RTN4RL2, SAMD1, SASS6, SDCBP2, SEL1L, SEPTIN4, SERPING1, SIRPA, SLC22A13, SLC25A12, SLC29A2, SLC35D2, SLC35E4, SLC39A1, SLC45A3, SLC51A, SLC6A3, SLC71A1, SMARCC1, SMC1B, SMIM29, SNAPIN, SNURF, SOAT2, SPDYA, SPRYD4, SRRM4, SSUH2, ST3GAL5, ST7, STK17A, STK39, SYNGR2, TAS2R1, TBL1X, TBXA2R, TEX14, TFCP2L1, TFF1, TK1, TNFSF11, TNNI3, TOMM40, TRAF4, TRAM1, TRHDE, TRIM65, TTLL5, UBE2W, UCHL3, USE1, UXT, VHLL, WDR37, XK, ZBTB22, ZDHHC20, ZMYM2, ZNF184, ZNF264, ZNF35, ZNF502, ZNF506, ZNF527, ZNF569, ZNF570, ZNF629, ZNF830, ZNF875, ZNF91
Column: pone.0031414.s013.xlsx-SuppTable8-Gene_Symbol
Caption: that 290 genes have different chromatin state patterns compared to the normal differentiated cells (**Table S8**)  List of genes whose chromatin states are significantly different between the normal and cancer cell lines. (XLSX)  Click here for additional data file

Genes (2263): AAAS, AADACL2, AADAT, AAMDC, AAMP, AASDH, ABCA8, ABCC3, ABCD3, ABCD4, ABHD16A, ABHD16B, ABHD2, ABHD4, ABI1, ABR, ABRACL, ABTB2, ACAA2, ACAD10, ACAD11, ACADSB, ACADVL, ACBD6, ACER1, ACIN1, ACKR5, ACLY, ACOT4, ACOX3, ACP4, ACR, ACSL4, ACTA1, ACTL8, ACTMAP, ACTR10, ACTR6, ACVR2B, ADA2, ADAD1, ADAM11, ADAM18, ADAM28, ADAM32, ADAMTS12, ADAMTS15, ADAMTS17, ADAT2, ADCK1, ADCK2, ADCY1, ADCY3, ADCY5, ADCYAP1, ADD2, ADGRA1, ADGRL3, ADHFE1, ADIPOQ, ADM, ADORA2B, ADPRH, ADRB1, ADSL, AEBP2, AFAP1L2, AFF1, AGAP2, AGAP4, AGMAT, AGO4, AGPS, AGR2, AGXT2, AHRR, AICDA, AIRE, AJAP1, AK5, AKAP9, AKR1B10, AKR1D1, AKR1E2, AKT2, ALAS2, ALDH9A1, ALDOB, ALG2, ALKAL1, ALOX5AP, ALPP, ALX1, ALX3, ALX4, AMBN, AMBP, AMIGO2, AMOTL1, AMPD1, AMTN, AMZ1, ANAPC7, ANG, ANK1, ANKEF1, ANKK1, ANKRD10, ANKRD22, ANKRD34B, ANKRD42, ANKRD45, ANKRD46, ANKRD52, ANKS4B, ANO3, ANO5, ANPEP, ANXA10, ANXA5, AP1G2, AP1M1, AP2A1, AP2M1, AP3B1, AP4E1, AP4S1, APBA2, APBB2, APC2, APMAP, APOBEC1, APOC3, APOL2, APOL6, APOOL, AQP3, AQP4, AQP7, AQP8, ARF5, ARFGAP1, ARHGAP17, ARHGAP25, ARHGAP29, ARHGAP35, ARHGEF1, ARHGEF15, ARHGEF18, ARHGEF28, ARHGEF3, ARHGEF6, ARID1A, ARID3B, ARL1, ARL8B, ARL9, ARMC10, ARMC2, ARMC3, ARPC1B, ARRB2, ART5, ASAP1, ASB13, ASB18, ASB4, ASF1A, ASPHD1, ASS1, ASXL1, ATAD1, ATCAY, ATF1, ATF3, ATG13, ATG14, ATG16L1, ATG2B, ATG7, ATOX1, ATP10A, ATP10D, ATP1A2, ATP1A3, ATP1B1, ATP2B1, ATP4A, ATP5F1E, ATP5PD, ATP6AP2, ATP6V0D2, ATP6V0E1, ATP8A2, ATRN, ATRNL1, ATXN10, AUH, AURKC, AVP, AVPI1, AXDND1, AXIN2, B3GALT2, BAG4, BASP1, BATF2, BATF3, BCAP29, BCAS1, BCAT1, BCHE, BCL2L13, BCL3, BCL6, BDKRB2, BDNF, BEND2, BEND7, BEST2, BHLHE23, BHLHE40, BICC1, BIRC6, BIRC7, BIVM, BLNK, BMERB1, BMP10, BMP5, BMP7, BMPER, BMPR2, BNC1, BOLA1, BOP1, BORCS5, BPIFB1, BPIFB3, BRD4, BRF2, BRI3BP, BROX, BTBD7, BTBD8, BTN2A1, BTN3A1, BUB3, C11orf16, C11orf68, C14orf119, C14orf39, C14orf93, C18orf21, C19orf12, C19orf53, C1QC, C1QL1, C1orf122, C2CD2L, C2CD4B, C3orf38, C5AR1, C6, C6orf15, C6orf62, C8B, C9, CA2, CACNA1A, CACNA1E, CACNA1I, CACNB3, CACNG7, CACNG8, CACYBP, CALB2, CALCOCO2, CALCRL, CAMSAP3, CAPN12, CAPN3, CAPN6, CAPZA2, CASP4, CAVIN2, CBLL1, CBLN1, CBX3, CBY2, CCAR1, CCDC102B, CCDC120, CCDC167, CCDC171, CCDC181, CCDC42, CCDC54, CCDC69, CCDC70, CCDC80, CCER1, CCL1, CCL25, CCM2L, CCNB1, CCNB1IP1, CCND2, CCND3, CCNG2, CCR6, CCR7, CCR8, CCT8L2, CD163, CD163L1, CD207, CD209, CD248, CD276, CD300A, CD300E, CD38, CD3E, CD40LG, CD5, CD52, CDC25A, CDC42EP4, CDCA8, CDH11, CDH12, CDH15, CDH22, CDH24, CDH6, CDK12, CDK18, CDK5R1, CDKL1, CDKL5, CDKN2AIP, CDKN2B, CDS2, CDX4, CDYL, CEACAM8, CELF5, CELF6, CEMIP, CENPC, CENPF, CENPL, CEP126, CEP15, CEP152, CEP162, CEP170, CEP43, CFAP263, CFAP74, CGNL1, CH25H, CHCHD2, CHD1L, CHD6, CHEK1, CHIA, CHKA, CHMP1B, CHN2, CHPT1, CHRD, CHRM1, CHRNA3, CHRNA4, CHRNB3, CHST8, CHTF18, CIDEB, CIT, CKAP5, CKM, CLASP1, CLASP2, CLASRP, CLDN20, CLDN22, CLEC14A, CLEC1B, CLEC4D, CLEC4E, CLEC4G, CLINT1, CLIP2, CLSTN3, CLTCL1, CMC2, CMKLR2, CMPK1, CMTM1, CNFN, CNGB3, CNKSR1, CNNM1, CNOT12, CNOT2, CNPY2, CNTD1, CNTFR, CNTLN, CNTN3, CNTN4, CNTNAP5, COA3, COG3, COL17A1, COL1A1, COL1A2, COL20A1, COL27A1, COL4A4, COL6A6, COL8A1, COLEC11, COLGALT1, COMMD1, COMMD10, COMMD6, COMMD8, COPB2, COPS2, COPS7B, COQ10A, CORO1C, COX20, COX4I2, COX6B1, COX7A1, COX7B, COXFA4L3, CP, CPA2, CPAMD8, CPN2, CPNE3, CPNE4, CPNE5, CPOX, CPSF2, CPZ, CRABP1, CREM, CRHR1, CRHR2, CRIPTO, CRISP1, CRISP2, CRISPLD1, CRLF1, CRTAM, CRX, CRYBA4, CRYBB1, CRYGC, CRYGD, CRYGN, CRYM, CSF3R, CSH1, CSH2, CSHL1, CSMD1, CSMD2, CSNK1D, CSRP2, CSRP3, CST1, CST11, CST6, CST8, CST9, CSTA, CSTL1, CTAGE6, CTBP2, CTCFL, CTNNA1, CTSH, CTU1, CUX1, CUX2, CWF19L1, CXCL10, CXCR5, CYB561, CYB5D1, CYBC1, CYP27B1, CYP2C9, CYP2J2, CYP2S1, CYP39A1, CYTH2, DAB1, DAPK2, DAPP1, DCAF6, DCAKD, DCBLD1, DCC, DCDC2B, DCK, DCLK1, DCPS, DCTN2, DCX, DDB1, DDHD2, DDI1, DDX19B, DDX4, DEFB110, DEGS1, DENND1C, DENND2D, DEPP1, DES, DHRS3, DHRS7, DHRS9, DHTKD1, DHX15, DIMT1, DIPK2A, DIRAS2, DKK4, DLG2, DLGAP1, DLGAP5, DLK1, DMBT1, DMBX1, DMC1, DMKN, DMRTB1, DMXL1, DNAAF5, DNAH10, DNAH2, DNAI2, DNAI4, DNAJA1, DNAJA4, DNAJB11, DNAJB2, DNAJC13, DNALI1, DNASE1L3, DNMBP, DNMT1, DNMT3B, DNMT3L, DOCK1, DOCK10, DOCK3, DOCK5, DOCK7, DOCK8, DOCK9, DOK2, DPH3, DPP4, DPP9, DPPA3, DPRX, DPY19L3, DPY19L4, DPYSL3, DRC11, DRC7, DRD1, DRD3, DRG1, DSCAML1, DSG2, DSG4, DSP, DTD2, DUOX2, DUSP10, DUSP11, DUSP12, DUSP14, DUSP15, DUSP2, DUSP8, DYNAP, DYNC1LI2, DYNLRB1, DYRK1B, DYRK2, E2F2, E2F7, E2F8, EBF3, EBF4, ECH1, ECRG4, EEF1A1, EEF1E1, EEF2KMT, EEFSEC, EGR2, EHF, EHMT1, EI24, EIF1AX, EIF2S3, EIF3G, EIF4A1, EIF4G2, ELF2, ELOVL2, ELOVL3, ELOVL7, ELP1, EMC3, EMC4, EMID1, EML5, ENC1, ENPEP, ENPP5, ENSA, ENTPD1, ENTPD7, ENTREP1, EPB41L2, EPHA2, EPHA5, EPHA6, EPHB2, EPHB6, EPPIN, EPRS1, EPS15L1, EPYC, ERAP2, ERAS, ERBB3, ERBB4, ERCC1, ERCC6, ERO1A, ERP44, ESPL1, ETFDH, ETHE1, ETV2, EVI2A, EVI2B, EXOC2, EXOC3L2, EXOC7, EXOSC8, EXT1, EXTL2, EXTL3, EYS, F11, F13A1, F8, FAABTP, FAAP100, FABP4, FABP6, FAM107B, FAM120B, FAM131A, FAM13B, FAM167B, FAM171A1, FAM20A, FAM227B, FAM32A, FAM50B, FAM76A, FAM91A1, FANCB, FANCE, FATE1, FBLIM1, FBN3, FBXO17, FBXO3, FBXO32, FBXO42, FBXO7, FBXW7, FCGR2B, FDXR, FER, FERRY3, FEZF2, FGA, FGD4, FGF12, FGF16, FGF19, FGF21, FGF7, FHIP1B, FHIT, FHL5, FIGNL1, FKBP5, FLRT3, FLT4, FMN2, FNDC1, FNDC3A, FNDC3B, FOLR2, FOXD4, FOXP1, FOXP2, FOXRED2, FPR1, FRMD4A, FRS2, FSCN3, FSD1, FTMT, FUNDC2, FUT1, FXN, FXYD7, FYTTD1, FZD8, G2E3, G3BP1, GABARAPL2, GABRA3, GABRA5, GABRA6, GABRB2, GABRB3, GABRD, GABRQ, GABRR3, GAL3ST1, GALNT4, GALR2, GALR3, GAR1, GAS1, GAS2L3, GATA1, GBA2, GBP1, GBP3, GBP4, GBP6, GC, GCC1, GCLM, GCNA, GCSH, GDA, GDAP1L1, GDF11, GDPD2, GEMIN5, GEMIN8, GFM1, GFOD1, GFRA3, GFRA4, GGT6, GGTLC1, GHRH, GHRHR, GIT2, GJA1, GJB6, GJC1, GK, GLB1L3, GLCCI1, GLIS2, GLO1, GLRA2, GLRB, GLRX2, GNA12, GNA15, GNG4, GNG7, GNL2, GOLGA2, GOLGA5, GOLGA6A, GOLGA8G, GOLGB1, GOLM1, GOPC, GP2, GPATCH2L, GPATCH4, GPBP1L1, GPC3, GPM6A, GPM6B, GPN1, GPR107, GPR146, GPR148, GPR158, GPR162, GPR21, GPR22, GPR32, GPR65, GPR82, GPR83, GPR84, GPR88, GPRC5B, GPRC5D, GRB10, GRHPR, GRIK4, GRIK5, GRIN2D, GSDMA, GSDMB, GSK3A, GSPT2, GSTCD, GSX1, GTF2E1, GTF2H2, GTF3C1, GUCY1B1, GYPA, GYPB, GZF1, GZMB, H1-3, H2AC14, H3C12, H4C13, H4C4, H4C9, HACL2, HAPLN1, HAPLN2, HAPLN4, HAS1, HAS2, HBP1, HCCS, HCK, HCLS1, HCN1, HCN4, HDAC2, HEMK2, HES3, HES7, HEXIM1, HGF, HHLA2, HIF1AN, HIF3A, HINT1, HIPK1, HIPK4, HIVEP1, HMG20A, HMGCR, HMGCS1, HMGN5, HMX2, HNRNPA0, HNRNPA1, HOMER1, HORMAD1, HOXA11, HOXB1, HOXB9, HOXD1, HOXD10, HOXD9, HP, HPCAL4, HPX, HRH3, HS3ST3B1, HS3ST4, HS6ST2, HSD17B1, HSD17B4, HSP90B1, HSPA12A, HSPA12B, HSPA8, HSPB1, HSPH1, HTATIP2, HTR2C, HTR3E, HTRA2, HTRA3, IARS1, ICAM3, IDH3A, IDI1, IER5, IFI44L, IFI6, IFIT2, IFIT3, IFNK, IFNL1, IFT52, IFT57, IGFBP5, IGLL1, IGSF1, IGSF21, IGSF22, IGSF8, IL18, IL21R, IL22RA2, IL25, IL2RB, IL32, IL7R, IMMP2L, IMPA1, INKA1, INPP4A, INPP5A, INSIG2, INSM2, INTS12, INTS15, IPO8, IPPK, IQCH, IRAG2, IRF9, IRGC, ITGA7, ITGAV, ITGAX, ITGB2, ITGB7, ITLN1, ITPR3, IZUMO1, KANK2, KAT6B, KAT7, KBTBD4, KBTBD6, KBTBD8, KCNA6, KCNE5, KCNG2, KCNJ11, KCNJ12, KCNJ14, KCNJ3, KCNK10, KCNMA1, KCNN3, KCNQ2, KCNQ3, KCNRG, KCNT2, KCTD1, KCTD12, KCTD9, KDELR1, KDM4B, KERA, KHDC1, KHNYN, KIAA0513, KIAA1328, KIAA1549L, KIAA1586, KIAA1614, KIF18A, KIF19, KIF23, KIF25, KIF26B, KIF3B, KIF6, KIFC3, KIRREL2, KLF12, KLF13, KLF17, KLHDC7A, KLHDC9, KLHL22, KLHL4, KLHL7, KLK12, KLK13, KLK14, KLK3, KLK4, KNSTRN, KPNA2, KRT10, KRT37, KRTDAP, KYAT3, L1CAM, LAMB2, LAMP5, LAMTOR2, LARP1B, LARS1, LCA5L, LCN12, LCOR, LCP2, LDAH, LDB1, LDHC, LDLR, LDLRAD3, LECT2, LEMD2, LENG8, LEPR, LGALS3, LGMN, LGTN, LHFPL3, LHFPL5, LHFPL7, LIG4, LILRA3, LILRA5, LILRB5, LIM2, LIMCH1, LIN37, LIN7C, LIX1, LMAN1, LMAN1L, LMBRD1, LMBRD2, LMNB1, LMO2, LMX1A, LNPK, LONP2, LOXL1, LPAR5, LRCH3, LRFN1, LRIG1, LRP10, LRP2, LRP8, LRPPRC, LRRC20, LRRC27, LRRC4B, LRRC57, LRRN3, LSM11, LSM14A, LSM8, LTF, LTO1, LUC7L3, LUZP1, LY6D, LYAR, LYRM2, MAB21L1, MACROH2A1, MAD1L1, MADD, MAG, MAGEA1, MAGEA11, MAGEA4, MAGEB2, MAGEB3, MAK16, MAML3, MAN2A1, MANBA, MANEA, MANF, MANSC1, MAP2K5, MAP3K14, MAP3K6, MAP3K9, MAPK14, MAPK8IP2, MARCKS, MARK4, MAST1, MATN4, MBD4, MBIP, MBTPS2, MCOLN3, MCRS1, MCTP1, MCTP2, MCU, MDC1, MDK, MED13L, MED25, MED26, MED31, MEF2B, MEF2D, MEIS2, MEIS3, MELK, MEOX1, METTL22, METTL3, METTL4, MFAP1, MFNG, MGARP, MGAT5, MICAL2, MICU2, MITF, MKRN3, MMAB, MMEL1, MMP12, MMP13, MMP26, MMS22L, MNS1, MOB1A, MOGAT1, MORN4, MORN5, MOSPD3, MOXD1, MPDZ, MPEG1, MPO, MPP2, MPPED1, MPZL2, MRC1, MRGPRX2, MRPL1, MRPL14, MRPL21, MRPL32, MRPL33, MRPL34, MRPL35, MRPL45, MRPL54, MRPL57, MRPL58, MRPS12, MRPS14, MRPS15, MRPS18A, MRPS2, MRPS22, MSH4, MSL3, MSS51, MT1F, MT1G, MTCH1, MTCL1, MTCL3, MTERF4, MTMR11, MTMR4, MTNR1A, MTR, MTREX, MTRF1L, MUC4, MYBL1, MYBPH, MYC, MYCBP2, MYH1, MYH7, MYH7B, MYL7, MYO18A, MYO1G, MYO7A, MYOT, MYT1, MZF1, NAALAD2, NAALADL1, NAIP, NANOS2, NAPA, NAPG, NARS1, NARS2, NAT1, NAT10, NAV1, NBEA, NBPF20, NCAN, NCR1, NCSTN, NDC1, NDC80, NDN, NDUFB2, NDUFB6, NDUFB8, NDUFS1, NDUFS2, NDUFV2, NECAB2, NECAP1, NEFH, NEK3, NELL1, NEO1, NEUROD6, NFASC, NFKB1, NFKBIZ, NFS1, NGLY1, NHLH1, NIF3L1, NINJ1, NIPSNAP2, NKIRAS2, NLGN2, NLK, NLRP12, NLRP3, NLRP6, NLRP7, NME7, NMT2, NNT, NOBOX, NOD2, NOL6, NOP10, NOP53, NOP9, NOPCHAP1, NOVA2, NOX3, NPAP1, NPAT, NPBWR2, NPHP1, NPHS1, NPM3, NPPA, NPPC, NPR3, NR1H3, NRXN2, NSF, NSL1, NSMCE4A, NT5DC3, NT5M, NTRK2, NUAK2, NUCB1, NUDT11, NUDT19, NUP205, NUP50, NUP88, NXN, NYX, OAF, OAZ2, OBP2A, OFD1, OGFOD1, OGFRL1, OLIG2, OMD, ONECUT1, ONECUT3, OOEP, OPTN, OR10A2, OR10A6, OR10AD1, OR10C1, OR10G3, OR10G9, OR10K1, OR10T2, OR10X1, OR11A1, OR12D3, OR1A1, OR1A2, OR2AG1, OR2B11, OR2B6, OR2C3, OR2H1, OR2H2, OR4D2, OR4E2, OR51B5, OR51B6, OR51E2, OR51F2, OR52I2, OR56A1, OR56B4, OR5AK2, OR5B12, OR5H14, OR5I1, OR5M1, OR5P3, OR5T3, OR6C1, OR6C6, OR6C65, OR6K3, OR6M1, OR6S1, OR6X1, OR8B3, OR8B8, OR9G4, ORC5, OSGEP, OSGIN1, OSR1, OSTM1, OTOP2, OTOR, OTUD3, OTUD4, OTUD6A, OTUD7B, P3H3, PACSIN1, PADI3, PAEP, PAGE4, PAK6, PALD1, PALLD, PAMR1, PAQR5, PARP11, PARP8, PARVG, PATJ, PAX1, PAX7, PBX1, PCDH20, PCDHA1, PCDHAC2, PCDHB12, PCGF5, PCNA, PCNX1, PCNX4, PCP4, PCSK6, PDCD11, PDCD1LG2, PDE1B, PDE3B, PDE4A, PDE4C, PDE4DIP, PDE7B, PDGFC, PDIA5, PDIK1L, PDLIM2, PDLIM5, PDX1, PDXP, PDYN, PDZD8, PDZK1IP1, PEBP1, PEX1, PEX11A, PEX11B, PEX26, PF4V1, PFDN2, PGBD1, PGBD5, PGF, PGLS, PGM2L1, PGM5, PGRMC2, PGS1, PHACTR2, PHC2, PHEX, PHF12, PHKB, PHOX2A, PHYHIP, PI4K2B, PI4KA, PIAS1, PIEZO2, PIGC, PIGU, PIGY, PIGZ, PIK3CA, PIK3R4, PIP4K2B, PIWIL3, PIWIL4, PJVK, PKD2L1, PKMYT1, PKP1, PLA2G12B, PLA2G2D, PLA2G3, PLA2G4F, PLAAT2, PLAUR, PLEKHA2, PLEKHF2, PLEKHG6, PLIN1, PLK1, PLSCR2, PLXDC2, PLXNA2, PMS1, PNISR, PNKP, PNMA1, PNMA5, PNPO, POLR1A, POLR1E, POLR3B, POLR3GL, POU2F1, POU6F2, PPFIA1, PPFIBP1, PPHLN1, PPIL3, PPM1G, PPM1K, PPOX, PPP1CB, PPP1R12B, PPP1R18, PPP1R2, PPP1R26, PPP2R2D, PPP2R3C, PPP2R5E, PPP3CC, PPRC1, PRAM1, PRB2, PRC1, PRDM10, PRDM14, PRDM15, PRELP, PREP, PREPL, PREX2, PRKAG3, PRKCB, PRKD1, PRL, PRLH, PRM1, PRM3, PRMT3, PROCA1, PRODH, PROK1, PROKR2, PRPH2, PRPS1L1, PRR13, PRRG1, PRRG2, PRRT3, PRSS12, PRSS3, PRSS8, PRTG, PRUNE2, PRXL2C, PSAT1, PSKH1, PSMA8, PSMC4, PSMD1, PSMD12, PSMD13, PSMD8, PSME3, PTDSS1, PTER, PTGFR, PTH1R, PTK2B, PTPA, PTPDC1, PTPRA, PTPRO, PTPRR, PTPRT, PTPRU, PTTG1, PTTG2, PUM1, PVALB, PXDC1, PXDN, PXMP2, PXMP4, PYHIN1, PYROXD2, QPCTL, R3HDML, RAB11FIP2, RAB12, RAB22A, RAB27A, RAB34, RAB36, RAB40A, RAB8A, RAB9A, RABEP1, RABGAP1, RABL2A, RAD23A, RAD50, RAD52, RAD54B, RAMP1, RANGRF, RAP1B, RAPGEF6, RARG, RARS1, RASEF, RASGRP4, RASIP1, RASSF4, RAX2, RBBP8NL, RBM15, RBMX2, RBP4, RBPJL, RC3H2, RCN1, RDH16, REDIC1, REG1A, REG1B, RELT, RERE, RET, RETN, RFLNB, RFPL1, RFPL3, RFT1, RFX2, RFX3, RFX6, RFXANK, RGS16, RGS2, RGS22, RHBG, RHCE, RHNO1, RHOG, RHOJ, RILP, RIMS2, RIMS4, RIN2, RIPK2, RIPOR2, RIPPLY2, RIT2, RMDN2, RMP64, RNASE10, RNASE12, RNASE2, RNASE9, RND3, RNF103, RNF17, RNF26, RNPEP, ROBO3, ROMO1, ROR1, RORB, RP2, RPGRIP1, RPL23A, RPL26L1, RPL35, RPL37, RPL38, RPL9, RPS4X, RRM1, RRP8, RSPO4, RSRP1, RSU1, RTBDN, RTF2, RTL3, RTN4RL1, RTP1, RTP4, RUBCN, RUNX2, RUNX3, RUSC2, RUSF1, RUVBL1, RWDD1, RWDD2B, RYR1, S1PR3, SAC3D1, SACK1F, SACS, SARS2, SC5D, SCARA5, SCGB1D2, SCGB2A1, SCGN, SCLT1, SCML4, SCN8A, SCRT2, SCUBE1, SCYL2, SDC3, SDS, SDSL, SEC16B, SEC23B, SEC31A, SEC31B, SEC61A1, SEC61A2, SEC61B, SEC63, SEL1L2, SELENBP1, SELENOS, SEMA6D, SEMG1, SENP7, SERPINA1, SERPINB6, SERPINE1, SERPING1, SEZ6, SEZ6L, SFRP4, SGSM1, SGTA, SH2D3C, SH3GL2, SH3KBP1, SH3RF2, SHANK1, SHC1, SHMT2, SHQ1, SHTN1, SI, SIGLEC7, SIRPD, SIRT1, SKAP1, SKIC8, SKP2, SLA2, SLC12A4, SLC12A5, SLC12A7, SLC13A4, SLC13A5, SLC16A14, SLC16A8, SLC17A2, SLC17A7, SLC18A3, SLC18B1, SLC19A3, SLC22A1, SLC22A10, SLC22A11, SLC22A16, SLC25A15, SLC25A28, SLC25A3, SLC25A42, SLC25A53, SLC26A3, SLC26A7, SLC27A2, SLC2A6, SLC30A3, SLC30A5, SLC30A6, SLC32A1, SLC35E1, SLC35F3, SLC35G2, SLC35H1, SLC39A12, SLC39A8, SLC3A2, SLC40A1, SLC41A3, SLC45A4, SLC4A1, SLC4A10, SLC4A1AP, SLC4A3, SLC50A1, SLC52A1, SLC5A11, SLC61A1, SLC6A18, SLC6A9, SLC7A1, SLC7A10, SLC7A2, SLC7A3, SLC8A2, SLC8A3, SLC9A8, SLC9C2, SLCO1C1, SLCO3A1, SLCO5A1, SLF1, SLFN13, SLK, SLX4, SMARCB1, SMARCD2, SMG1, SMG9, SMIM12, SMO, SMUG1, SMYD1, SNAP23, SNAP29, SNAPIN, SNF8, SNRNP27, SNRNP35, SNRPA, SNRPD2, SNRPE, SNTG2, SNU13, SNX19, SNX27, SNX6, SOCS2, SOCS7, SOD3, SORD, SORT1, SOX10, SOX18, SOX21, SOX4, SPACA3, SPACA7, SPACA9, SPAG17, SPAG8, SPARC, SPART, SPATA12, SPATA2, SPATA7, SPDL1, SPEM1, SPG7, SPIB, SPINT4, SPOCK3, SPON1, SPPL2A, SPRR2G, SPRY3, SPRYD3, SPRYD7, SPTLC1, SPTLC3, SPTY2D1, SREBF1, SREK1, SRGAP3, SRP19, SRP54, SRSF1, SSBP2, SSR3, SSTR2, SSTR4, ST18, ST3GAL6, ST6GAL2, ST8SIA2, ST8SIA3, ST8SIA4, STAB1, STAMBPL1, STARD13, STARD4, STARD6, STARD7, STAT1, STEEP1, STK11IP, STMN4, STON1, STRIP1, STX3, STX6, STX7, STXBP2, STXBP5L, STYK1, SUDS3, SUGT1, SULT4A1, SUMF2, SWI5, SYAP1, SYBU, SYCN, SYNDIG1, SYNM, SYNPO, SYT11, SYT3, SZT2, TAAR2, TACR2, TAF15, TAF1A, TAF1C, TAF1L, TAF8, TAFA2, TAFA5, TAOK3, TARP, TAS1R1, TAS2R42, TAS2R7, TATDN3, TBC1D10B, TBC1D15, TBC1D5, TBK1, TBPL1, TBX1, TBX15, TBX22, TCEAL6, TCEAL9, TCF15, TCN1, TCP10L, TDRD12, TECR, TENT2, TEX11, TEX12, TEX13B, TFAP2A, TFB1M, TFPI, TGFB2, TGM3, TGM6, THAP1, THAP2, THOC7, THOP1, THSD4, THSD7A, TIE1, TIGD4, TIMD4, TIMP3, TLE3, TLR9, TM4SF1, TMBIM4, TMC2, TMC4, TMCO2, TMED2, TMED9, TMEM120A, TMEM125, TMEM126A, TMEM132B, TMEM145, TMEM14B, TMEM165, TMEM177, TMEM18, TMEM190, TMEM205, TMEM207, TMEM229B, TMEM234, TMEM237, TMEM25, TMEM252, TMEM256, TMEM260, TMEM31, TMEM45A, TMEM50A, TMEM59L, TMEM61, TMEM63A, TMEM86A, TMOD4, TMPRSS3, TMTC3, TMX4, TNC, TNFRSF19, TNFRSF25, TNFSF10, TNFSF18, TNFSF8, TNN, TNNC2, TNNI3K, TNNT1, TNP1, TNRC6B, TNRC6C, TNS4, TOB1, TOM1, TOM1L2, TOMM22, TOP2B, TP53BP1, TP53I11, TP53TG5, TP63, TPD52L1, TPGS2, TPR, TPRX1, TPSAB1, TPT1, TPX2, TRA2B, TRAF3IP3, TRAK2, TRAM1, TRAPPC2, TRAT1, TRDN, TRIM13, TRIM29, TRIM3, TRIM38, TRIM43, TRIM5, TRIM69, TRIM75, TRMT10B, TRPM7, TRPV5, TRPV6, TSACC, TSBP1, TSEN34, TSPAN14, TSPAN19, TSPAN3, TSPAN33, TSPEAR, TSSK3, TTLL4, TTLL7, TTLL9, TTYH1, TUBA1A, TUBA1C, TUBD1, TULP3, TXK, TXN, TXN2, TXNDC11, TXNDC17, TXNDC5, TXNIP, TXNL1, TXNRD2, TYRP1, TYW2, TYW3, UBA2, UBA52, UBAC1, UBE2D4, UBE2E3, UBE2K, UBE2O, UBE2Q1, UBE4B, UBL3, UCK1, UGT1A6, UMOD, UNC119, UNC13A, UNC93A, UPF3A, UPK1A, URGCP, USHBP1, USP13, USP14, USP25, USP28, USP33, USP46, USP50, UTP14A, UTS2R, UXT, VAMP4, VAX1, VCAM1, VDAC1, VMP1, VPS4B, VPS8, VRK3, VRTN, VSIG2, VSIG8, VSTM1, VSX1, VWA8, WASF2, WBP11, WDFY3, WDR20, WDR25, WDR3, WDR37, WDR47, WFDC1, WFDC8, WFIKKN2, WIF1, WIPF1, WIPF3, WNK1, WNK4, WNT1, WNT16, WNT6, WNT9A, WRAP53, WT1, WWP1, XG, XKR7, XRN1, YAE1, YARS2, YBX1, YEATS4, YIPF7, YLPM1, YPEL1, YPEL4, YTHDF2, YWHAQ, YY2, ZBED3, ZBTB24, ZBTB33, ZBTB38, ZBTB40, ZC3H11A, ZC3H11D, ZC3H12B, ZC3H18, ZCCHC13, ZCCHC14, ZCRB1, ZDHHC17, ZDHHC23, ZEB2, ZFAND3, ZFAND5, ZFAT, ZFHX4, ZFP42, ZFR, ZFR2, ZFTRAF1, ZFX, ZKSCAN2, ZKSCAN3, ZMAT2, ZMAT4, ZNF12, ZNF124, ZNF140, ZNF141, ZNF157, ZNF16, ZNF169, ZNF175, ZNF182, ZNF19, ZNF197, ZNF2, ZNF200, ZNF212, ZNF219, ZNF232, ZNF235, ZNF248, ZNF25, ZNF280D, ZNF281, ZNF283, ZNF296, ZNF30, ZNF324, ZNF331, ZNF333, ZNF337, ZNF354B, ZNF37A, ZNF398, ZNF432, ZNF441, ZNF445, ZNF449, ZNF460, ZNF462, ZNF492, ZNF500, ZNF518A, ZNF526, ZNF536, ZNF546, ZNF557, ZNF560, ZNF564, ZNF566, ZNF589, ZNF625, ZNF628, ZNF641, ZNF649, ZNF654, ZNF683, ZNF684, ZNF687, ZNF699, ZNF713, ZNF714, ZNF740, ZNF75D, ZNF777, ZNF790, ZNF80, ZNF808, ZNF81, ZNF823, ZNF83, ZNFX1, ZNRF1, ZNRF4, ZP4, ZRANB2, ZSCAN1, ZSCAN16, ZSCAN20, ZSCAN26, ZSCAN31, ZSCAN4, ZSCAN9, ZSWIM1, ZSWIM4, ZUP1, ZXDA
Column: pone.0031414.s010.xlsx-H3K4me1-Gene_Symbol
Caption: H3K4me3, 368 genes for H3K9ac, 569 genes for H3K27me3, and 4,731 genes for H3K36me3 (**Table S5**)  List of differential genes based on gene-level scores for each histone modification mark. (XLSX)  Click here for additional data file

Paper: PMC3282719 (part 1 of 3)
